Paper: PMC3187613
Gene lists read by software from the paper's tables and supplementary files (Rummagene). Names were converted to human gene symbols, whatever the organism studied; row order is not kept.

Column: v1.xml-TABLE_1-Genes
Genes (10): PTEN STK11 BCL2 ATG4C CDKN2A DAPK1 DRAM1 TP53 SH3GLB1 UVRAG
